Paper: PMC3217937 (part 8 of 20)
Source: Rummagene, which extracts columns of genes from supplementary tables. Genes are given as human symbols even where the study used another organism, and not in the table's order.

Column: 1756-0500-4-471-S5.XLS-sourceBatch660110-testicular_germ_cell_tumor_malignant_vs_not_Skotheim_R_I_et_al
Caption: In the total of 7**5**  Additional file 5Table S4. 72 differentially expressed gene sets  Click here for file
Genes (2096): ABAT ABCA5 ABCA8 ABCB5 ABCC12 ABCC5 ABHD1 ABHD13 ABHD17B ABL2 ABRAXAS1 ACAA2 ACAD10 ACAD9 ACAT1 ACBD5 ACE2 ACO2 ACOT13 ACRV1 ACSBG2 ACSL6 ACSM1 ACSS1 ACTL10 ACTL6A ACTL7A ACTN2 ACTR1A ACTR3B ACTR6 ACTRT3 ACYP1 ACYP2 ADAD1 ADAD2 ADAM18 ADAM2 ADAM20 ADAM28 ADAM29 ADAM30 ADAM32 ADCY10 ADGB ADGRF1 ADGRG1 ADH5 ADIRF ADO ADTRP AFF4 AFTPH AGAP4 AGBL2 AGGF1 AGO3 AGPAT3 AGPAT5 AGR3 AHCTF1 AIFM1 AIG1 AIMP2 AJAP1 AK1 AK2 AK5 AKAP11 AKAP19 AKAP4 AKAP7 AKAP8L AKIRIN1 AKIRIN2 AKR1C1 AKR1D1 AKR1E2 AKT3 ALAS1 ALDH1A1 ALDH1A3 ALDH2 ALDH6A1 ALDH9A1 ALG13 ALG14 ALG8 ALKBH5 AMHR2 AMMECR1L AMOT AMOTL1 AMY1A AMY2A AMZ2 ANAPC10 ANAPC11 ANAPC15 ANAPC7 ANGPTL1 ANKMY1 ANKRD11 ANKRD12 ANKRD27 ANKRD50 ANKRD55 ANKRD7 ANKS1B ANXA9 AOX1 AP1G1 AP3D1 AP3M2 AP4S1 AP5S1 APH1B APMAP APOE AQP5 AR ARAP2 ARF1 ARFGAP3 ARHGAP9 ARHGEF10 ARHGEF38 ARHGEF7 ARL13A ARL2BP ARL3 ARL4A ARL5B ARL6 ARMC2 ARMC3 ARMC9 ARMCX2 ARNT2 ARPC5L ARPP19 ART3 ASAP2 ASB15 ASB3 ASB5 ASB9 ASH1L ASPA ASRGL1 ASZ1 ATAD2 ATF7IP ATF7IP2 ATG10 ATG13 ATG2B ATG3 ATL1 ATL3 ATN1 ATOSA ATP23 ATP4A ATP5IF1 ATP5PB ATP6V0C ATP6V1E2 ATP8A2 ATP8B3 ATP9B ATR ATXN10 ATXN2L ATXN3 AURKAIP1 AURKC AVPI1 B3GALT4 B3GAT1 B9D2 BAG1 BANP BAZ1A BBOF1 BBS2 BBS4 BBS5 BBX BCL2L14 BEX1 BEX2 BEX3 BFSP1 BHMT2 BIRC2 BLZF1 BMAL1 BNC1 BORCS5 BPGM BPI BPY2B BRAF BRAT1 BRD1 BRDT BRIP1 BRME1 BSCL2 BSDC1 BSG BSN BTBD1 BTBD6 BTBD7 BTG3 BTG4 BTNL8 BUB1 BUB3 BUD13 BUD31 C10orf88 C16orf54 C1QL4 C1QTNF3 C1QTNF6 C1orf105 C1orf159 C1orf185 C20orf141 C21orf91 C22orf23 C2orf42 C2orf69 C3orf18 C3orf38 C4orf17 C6 C6orf58 C6orf62 C7orf25 C9orf40 CA8 CAB39 CAB39L CACNA2D3 CADM1 CALB1 CALB2 CALR3 CAMK4 CAMLG CAMP CAND2 CAPN10 CAPSL CAPZA3 CAPZB CARF CARS2 CARTPT CASP9 CATSPER2 CATSPERB CAVIN3 CBLL1 CBLN1 CBR4 CBX7 CCDC112 CCDC121 CCDC126 CCDC146 CCDC169 CCDC174 CCDC18 CCDC181 CCDC186 CCDC28A CCDC50 CCDC54 CCDC6 CCDC62 CCDC7 CCDC88A CCDC88B CCDC89 CCDC90B CCDC93 CCDC9B CCIN CCN5 CCNA1 CCNB2 CCND2 CCNDBP1 CCNH CCNO CCNYL1 CCT2 CCT6B CCT8L2 CD160 CD302 CD81 CD9 CDC14A CDC27 CDC37L1 CDC42EP3 CDC42SE2 CDC45 CDCA8 CDH18 CDK11B CDK19 CDK20 CDKL2 CDKL3 CDKN2AIP CDKN2D CDKN3 CDO1 CDV3 CDY2A CEBPZ CENPE CENPU CEP112 CEP15 CEP290 CEP350 CEP43 CEP55 CEP63 CEP68 CEP70 CEP76 CEP83 CERT1 CETN1 CETN3 CFAP263 CFAP298 CFAP300 CFAP36 CFAP45 CFAP68 CFAP69 CFD CGGBP1 CGRRF1 CHAC2 CHCT1 CHGA CHKA CHN1 CHODL CHST9 CIB2 CIB4 CIITA CILP CISD1 CITED1 CKLF CKMT2 CKS2 CLCN3 CLDN23 CLDND1 CLEC18C CLEC1B CLEC3B CLGN CLHC1 CLIC5 CLMN CLN5 CLPB CLU CLUL1 CLXN CMC2 CMTM1 CMTM2 CMTM3 CNIH4 CNKSR3 CNN1 CNNM1 CNOT10 CNTD1 CNTN4 CNTNAP2 COA8 COG6 COL1A1 COMMD3 COMMD8 COPG2 COPRS COPS3 COPS4 COQ6 COQ7 CORT COX6C COX7A2 COX7B2 COX7C COXFA4L3 CPE CPEB3 CPEB4 CPLX1 CPLX3 CPNE8 CPPED1 CPSF3 CPXCR1 CPXM2 CRADD CRB1 CREM CRIP1 CRISP1 CRISP2 CRISPLD1 CRY2 CRYAB CRYGC CSE1L CSGALNACT2 CSRNP2 CSRP2 CST8 CST9L CSTF2T CSTF3 CSTL1 CTNNA2 CTNNAL1 CTR9 CTSB CTSF CTSV CUL2 CUTA CWC15 CWC27 CXCL16 CYB5A CYB5D2 CYB5R1 CYB5R2 CYB5R3 CYP17A1 CYP26B1 CYP2F1 CYP2R1 CYTH1 CYTH3 CYTIP DAB2IP DACH1 DAW1 DAZAP1 DAZL DBF4 DBF4B DBI DCAF10 DCAF17 DCAF6 DCHS2 DCLRE1C DDHD1 DDI1 DDX10 DDX20 DDX25 DDX3Y DDX4 DDX43 DDX47 DDX50 DECR1 DEDD DEF6 DENND2D DERA DESI2 DGKD DHCR7 DHDH DHRS12 DHRS4 DHX33 DHX36 DHX57 DIRAS3 DISP1 DMTF1 DMXL1 DNAAF1 DNAAF19 DNAAF4 DNAH7 DNAH8 DNAI4 DNAI7 DNAJA1 DNAJA4 DNAJB4 DNAJB5 DNAJB8 DNAJC18 DNAJC19 DNAJC2 DNAJC21 DNAJC24 DNAJC27 DNAJC28 DNAJC5B DNAL1 DNALI1 DNASE1L3 DNMT3A DNPEP DPH6 DPM1 DPP8 DRC2 DRC8 DRC9 DSCAML1 DTD1 DUS2 DUSP18 DUSP21 DUSP22 DYDC2 DYM DYNC1LI2 DYNC2H1 DYNC2I1 DYNC2LI1 DYNLL1 DYNLL2 DYNLRB2 DYNLT1 DYNLT2B DYRK3 DYRK4 DZIP1 DZIP3 EAF1 EAF2 ECE2 ECHDC3 ECI2 ECPAS ECRG4 EDC4 EDEM3 EEF2KMT EEIG1 EFCAB11 EFCAB14 EFCAB6 EFHC1 EFHD2 EGFLAM EGLN2 EHBP1 EHD4 EID3 EIF1 EIF1B EIF4ENIF1 EIF4G3 EIF5A2 ELAC1 ELAVL2 ELL2 ELL3 ELOC ELP4 EMC10 EMC2 EMC3 EMC6 EMC7 EMILIN2 EML4 EMX2 EN1 ENDOD1 ENKD1 ENOX1 ENOX2 ENPP4 ENPP5 EPB41L1 EPB41L3 EPCAM EPHA4 EPS15 EPX ERCC5 ERGIC2 ERGIC3 ERI2 ETV1 EXOC2 EXOC6 EXOSC4 EXOSC9 EZH2 F8 FAH FAM114A2 FAM117A FAM120C FAM124B FAM13C FAM174A FAM181A FAM184A FAM193A FAM204A FAM216A FAM222A FAM222B FAM241A FAM24B FAM90A1 FANCA FANCE FANCL FANK1 FAT2 FBXL2 FBXL3 FBXO16 FBXO21 FBXO25 FBXO30 FBXO34 FBXO46 FBXO7 FBXW10 FCGR1A FCHSD2 FCRL5 FEM1B FEM1C FGD4 FHL1 FHL2 FHOD3 FIP1L1 FIRRM FKBP6 FNDC3A FOCAD FOXG1 FOXQ1 FPGT FRAT1 FRMD5 FRMPD1 FRY FSAF1 FSCB FUT3 FXR1 FXYD6 FZD5 FZD7 G0S2 G2E3 G3BP2 GAA GAB3 GABARAPL2 GABPB2 GABRA2 GABRA4 GALC GALNT18 GARIN1B GATM GBF1 GCC2 GCM2 GCNA GDE1 GDF10 GDF3 GEMIN6 GFM2 GFOD2 GGA1 GGA2 GGNBP2 GGPS1 GHITM GID4 GIN1 GINM1 GK2 GKAP1 GLA GLCCI1 GLG1 GLI2 GLRX2 GLRX5 GLS GLT8D1 GMCL1 GMPR GMPS GNA15 GNG2 GNG5 GNS GOLGA1 GOLGA5 GOLGA7 GON4L GOPC GPANK1 GPAT2 GPATCH2 GPBP1 GPC5 GPN3 GPR135 GPR18 GPRASP1 GRAMD1C GRB14 GREB1 GRIN2A GRIN2C GRIN2D GRIN3B GRIPAP1 GSTA1 GSTA3 GSTA5 GSTM3 GSTP1 GTF2A1 GTF2A2 GTF2E2 GTF2F2 GTF2H2 GTF3C4 GTPBP10 GTPBP4 GTPBP8 GTSF1 GTSF1L H2AC11 H2AC16 H2AC18 H2AC8 H2AJ H3-3B H3C3 H3C8 HACE1 HACL1 HADHB HAGH HAPLN1 HARBI1 HAUS3 HAUS8 HCFC2 HDHD2 HECTD1 HECW2 HELQ HEMGN HEMK1 HERC1 HERC5 HERPUD2 HHIP HHIPL2 HINT3 HIP1 HIPK1 HLA-DOB HMBOX1 HMGB4 HMGN5 HMMR HMOX2 HNRNPA3 HNRNPLL HOMER1 HOPX HOXB2 HOXD8 HPRT1 HRCT1 HRH1 HSD17B6 HSD3B1 HSD3B2 HSF1 HSFY2 HSPA14 HSPA1L HSPA2 HSPA5 HSPB3 HSPB7 HSPBAP1 HSPH1 HTATSF1 HTR5A HVCN1 IAH1 IDE IFI27 IFI27L1 IFT22 IFT27 IFT38 IFT43 IFT46 IFT54 IFT56 IFT57 IFT70A IFT74 IFT88 IGF2 IK IKZF5 IL13 IL13RA2 IL15 IL20RA IL20RB IL22RA1 IL23A IL38 IL5 IL7 ILRUN IMMT IMPACT ING2 INHA INHBB INPP1 INPP4B INPP5D INSL3 INSL6 INTS6 INTS8 INTS9 IPO5 IQCB1 IQCH ISCU ITCH ITGA6 ITGB6 ITIH3 ITPR3 ITSN2 IZUMO2 JADE1 JAKMIP1 JAM2 JMY JPT1 KANSL1 KATNA1 KATNAL1 KCMF1 KCNE2 KCNH2 KCNH6 KCNH8 KCNMB4 KCNT2 KCTD10 KCTD12 KCTD19 KCTD8 KDM1A KDM3A KDM4D KDM5B KEL KHDRBS3 KHNYN KIAA0319 KIAA0513 KIAA0753 KIF16B KIF18A KIF1B KIF24 KIF25 KIF27 KIF2A KIF2B KIF3A KIF5B KIZ KLB KLF11 KLHDC9 KLHL10 KLHL11 KLHL12 KLHL2 KLHL32 KLHL7 KLK10 KNL1 KPNA2 KPNA4 KPNA5 KRAS KREMEN1 KRT23 KRT27 KRTAP5-9 KRTDAP KTN1 KXD1 KYNU L3HYPDH LACTB2 LAMP1 LAMP3 LAPTM4A LARP1B LATS2 LBH LCMT1 LDHB LDHC LDOC1 LECT2 LEFTY1 LEMD3 LEPR LGALS8 LGR6 LHFPL6 LHPP LIN37 LIN7A LIN7B LIN7C LINGO1 LINGO2 LIPF LLPH LMLN LNX1 LPGAT1 LPP LRP8 LRRC20 LRRC28 LRRC34 LRRC36 LRRC37B LRRC3B LRRC7 LRRC8C LRRCC1 LRRN3 LRTOMT LSM10 LSM14B LSM3 LYAR LYG1 LYPLAL1 LYZL2 LYZL4 LZIC LZTFL1 MAEA MAEL MAGEA9 MAGEB3 MAGEC2 MAGEH1 MAGOHB MAK MALSU1 MALT1 MAMLD1 MAN1A1 MAN2A2 MAOA MAP2 MAP2K5 MAP3K12 MAP3K20 MAP3K5 MAP6 MAP7 MAP9 MAPK1 MAPK4 MAPRE3 MARK1 MCF2 MDC1 MDK MDM4 ME3 MEA1 MEAF6 MED19 MED26 MED4 MED7 MEDAG MEGF10 MEI1 MEMO1 MERTK MEX3B MEX3C MFAP3L MFF MFN2 MFSD2A MGARP MGAT2 MGAT4C MGST2 MGST3 MIA2 MICAL2 MINDY1 MKKS MKRN1 MKRN2 MLF1 MLLT10 MMAA MMD MMP28 MMRN1 MMS19 MNS1 MOB3A MOBP MORC1 MORC2 MORF4L1 MORF4L2 MORN3 MORN5 MPC2 MPP3 MPZL1 MRAS MRFAP1 MRGBP MRPL22 MRPL39 MRPL42 MRPL43 MRPL46 MRPL53 MRPS11 MRPS21 MRPS22 MRPS25 MRPS31 MRPS9 MRS2 MRTFB MS4A5 MS4A6A MSH4 MSL3 MT1F MTCH2 MTCL3 MTF1 MTFR1 MTHFSD MTIF3 MTMR14 MTMR2 MTO1 MTR MTREX MTRF1 MUC7 MYCBP MYCBP2 MYCBPAP MYEF2 MYH1 MYH11 MYH15 MYH2 MYH3 MYL5 MYL6B MYNN MYO15A MYO5C MYO6 MYO7A MYO9A MYOC MYOM2 MYOZ2 NAA16 NAA20 NAE1 NAF1 NAIF1 NAIP NAP1L5 NBEA NBR1 NCF4 NCKIPSD NCOA1 NCOA4 NCOA6 NDC80 NDRG4 NDUFA2 NDUFA5 NDUFA8 NDUFA9 NDUFAF1 NDUFB4 NDUFB6 NDUFB9 NDUFC1 NECAP1 NECAP2 NECTIN3 NEIL2 NEK3 NEK4 NELFE NEU2 NEUROG3 NFE2L2 NFIA NFS1 NFU1 NGLY1 NKAPL NKIRAS1 NKX3-1 NLGN3 NME5 NME7 NME8 NMT2 NOC3L NOL7 NOSIP NOSTRIN NOVA2 NOX5 NPTX2 NPY2R NR0B1 NR2C2 NR3C2 NRDC NRG2 NRIP3 NSD1 NSMCE3 NSUN6 NTAQ1 NTNG1 NUCB2 NUDT10 NUDT11 NUDT21 NUDT4 NUDT9 NUF2 NUP155 NUP58 NUP62CL NUP88 NXF1 NXF3 NXPE1 OAZ2 OCA2 OCRL ODAD2 ODAD4 ODF1 ODF2 OGDH OLAH OLR1 OOSP2 OPLAH OPTN OR1L4 OR4F15 OR4N4 OR51A2 OR5H6 OR8J1 ORC2 ORC3 ORMDL1 ORMDL2 OSCP1 OSER1 OSR2 OXSM PAAF1 PAF1 PAFAH1B1 PAGE1 PAGE5 PAIP1 PALMD PALS1 PARP2 PBK PBX4 PCDH17 PCDHB11 PCDHB15 PCDHB2 PCDHB5 PCDHB6 PCDHB8 PCDHB9 PCF11 PCGF5 PCM1 PCSK2 PCYOX1L PCYT2 PDCD2L PDCD5 PDE10A PDE1A PDE4D PDE6A PDE8B PDGFA PDP1 PDRG1 PDXK PDYN PDZD2 PEBP4 PENK PER2 PEX11G PEX13 PEX14 PEX3 PEX5L PEX7 PFKP PFN4 PGAM2 PGM3 PGR PHF3 PHF7 PHF8 PHKG2 PHOSPHO2 PHOX2A PHTF1 PI4KB PIANP PIBF1 PIGK PIGN PIGV PIK3C3 PIK3CG PIK3R3 PISD PITRM1 PKD2L1 PKDREJ PKIB PKMYT1 PLA2G5 PLAAT1 PLAAT3 PLAGL2 PLCZ1 PLD5 PLEK2 PLEKHA1 PLEKHB2 PLEKHJ1 PLEKHO1 PLK4 PLPP7 PLPPR5 PLSCR4 PMFBP1 PMPCB PMS1 PMS2 PNLIPRP3 PNMA1 PNMA3 PNPLA2 POFUT3 POLE3 POLG2 POLR2A POLR2D POMGNT2 POMP POMT1 PON3 POP4 POR POU2AF3 POU3F4 PPA1 PPEF1 PPFIBP2 PPIE PPIL6 PPM1E PPM1G PPM1J PPM1L PPP1R13B PPP1R16A PPP1R2 PPP1R35 PPP1R9A PPP2CB PPP2R3A PPP2R3C PPP2R5C PPP3CC PPP3R2 PPP4R3A PPP4R4 PPWD1 PRDM5 PRDX1 PRKAA1 PRKACG PRKAR1A PRKAR2A PRKAR2B PRKCB PRKCZ PRKD3 PRKG1 PRKG2 PRKN PRKRA PRL PRM1 PRM2 PRMT2IP PRNP PROSER1 PROX1 PRPF18 PRPH PRPH2 PRSS12 PRSS37 PRSS38 PRSS54 PRSS55 PRSS58 PSD3 PSEN2 PSKH2 PSMA6 PSMA8 PSMB7 PSMC1 PSMC3IP PSMC5 PSMF1 PSMG1 PSORS1C1 PSTK PTBP2 PTCD3 PTGDS PTH PTH2R PTN PTPDC1 PTPMT1 PTPN11 PTPN20 PTPN21 PTPN4 PTPRN2 PTTG1 PWP1 PWWP3B PXDNL PYROXD1 QSOX1 QTMAN RAB3IP RAB40A RAB4B RAB8B RABAC1 RABEP1 RABGAP1L RABGEF1 RACGAP1 RAD17 RAD50 RAD52 RADIL RAET1E RANBP17 RANBP2 RANBP9 RANGRF RASA2 RASAL2 RASL10A RASSF2 RBBP7 RBBP8 RBL2 RBM26 RBM27 RBMXL2 RBMY1E RBPMS2 RCN1 RCOR1 REEP1 REEP3 REG3A REG3G REPS1 RERE RERGL RETREG1 REV3L REXO2 RFESD RFX3 RFX7 RGP1 RGPD5 RGS22 RHBDD1 RHOBTB3 RHOXF2 RIBC1 RIBC2 RIC3 RIC8A RIMBP3 RIMS2 RIMS3 RIOK2 RIPOR2 RMDN2 RMND5B RNASE1 RNASE11 RNF103 RNF11 RNF114 RNF133 RNF139 RNF141 RNF149 RNF17 RNF185 RNF19A RNF20 RNF32 RNF34 RNF6 RNF7 RNFT1 RNH1 ROPN1 ROPN1L RORA RPA4 RPF2 RPGRIP1 RPL26L1 RPL39L RPRD2 RRAGD RRP1B RSPH1 RSPH3 RTRAF RUBCNL RUNDC3B RXRG RXYLT1 RYR2 SAE1 SAFB2 SAG SALL2 SAMD4B SAMD8 SAP130 SAP30 SAXO1 SAYSD1 SBNO1 SBSPON SCAF8 SCAPER SCCPDH SCIN SCML1 SCN11A SCN9A SCOC SCP2D1 SCRG1 SCRN1 SCYL3 SDAD1 SEC14L1 SEC22A SEC31B SEC61G SECISBP2 SELENOS SEMA4C SENP1 SERINC3 SERP2 SERPINA5 SERPINF1 SERTAD2 SETD3 SF3A1 SFI1 SFMBT1 SFT2D2 SGCA SH2B3 SH3BGR SH3GLB1 SH3GLB2 SH3TC2 SH3YL1 SHCBP1L SHD SHLD2 SHOX2 SHTN1 SIDT2 SIK2 SIK3 SIRAL1 SIRT4 SKAP2 SKIC8 SKP1 SLBP SLC12A2 SLC12A7 SLC14A2 SLC15A1 SLC15A4 SLC16A6 SLC18A1 SLC20A2 SLC22A16 SLC22A17 SLC24A1 SLC25A2 SLC25A21 SLC25A31 SLC25A33 SLC25A4 SLC25A51 SLC26A8 SLC27A3 SLC2A5 SLC2A8 SLC31A2 SLC35G2 SLC37A3 SLC39A13 SLC41A3 SLC4A11 SLC52A3 SLC66A2 SLC6A16 SLC9A4 SLCO3A1 SLCO4A1 SLCO6A1 SLTM SMAD1 SMAD2 SMARCA1 SMARCA2 SMARCA4 SMARCAD1 SMC1B SMC6 SMG7 SMIM7 SMOC2 SMPD3 SMR3B SMU1 SMYD2 SNAPC1 SNRPA1 SNRPF SNRPN SNUPN SNW1 SNX13 SNX14 SNX16 SOBP SOD3 SOFU1 SON SORBS1 SOX14 SOX30 SOX5 SOX9 SP1 SPA17 SPACA3 SPACA4 SPACA5 SPACA7 SPACA9 SPAG16 SPAG17 SPAG5 SPAG6 SPAG8 SPAG9 SPAM1 SPANXA1 SPANXB1 SPANXC SPANXD SPARCL1 SPATA16 SPATA22 SPATA6 SPATA6L SPATA7 SPATS2 SPECC1 SPG11 SPG7 SPIN2B SPINK13 SPINK2 SPIRE1 SPMIP5 SPMIP6 SPO11 SPOCK2 SPPL3 SPRR2D SPRR2F SPZ1 SQLE SREBF1 SREK1 SRPK1 SRPK2 SRSF12 SRSF9 SSBP1 SST SSX3 ST3GAL4 ST6GALNAC2 ST7L STAB2 STAG3 STAM2 STAR STAT4 STIP1 STK33 STK39 STK4 STK40 STMN1 STON1 STRAP STRBP STRC STX2 STX6 STXBP5 STYK1 STYX SUCO SUGT1 SULT4A1 SUPT3H SUPV3L1 SURF2 SUV39H2 SWT1 SYCP1 SYCP2 SYCP3 SYNDIG1 SYNGR4 SYNJ1 SYNJ2BP SYTL3 TAF10 TAF12 TAF13 TAF7 TAF9 TARS3 TAS2R14 TAS2R3 TASOR2 TAX1BP1 TBC1D12 TBC1D14 TBC1D15 TBC1D19 TBC1D22B TBC1D3F TBC1D8B TBK1 TBL2 TBP TBPL1 TBX1 TBX22 TBX5 TBXT TCEA2 TCEAL4 TCEAL5 TCFL5 TCP1 TCP11 TDP1 TDRD3 TDRD7 TDRKH TEAD4 TEKT3 TENM4 TENT5C TERF2 TERF2IP TESC TESK2 TESMIN TEX10 TEX101 TEX11 TEX12 TEX14 TEX15 TEX2 TEX35 TEX47 TFAP2B TFDP2 TFIP11 TGIF2LY THADA THAP1 THAP10 THAP2 THBS4 THEMIS2 THOP1 THSD1 THUMPD3 TIGAR TIMD4 TIMM23 TIMMDC1 TIPARP TIPIN TKTL1 TKTL2 TLCD3A TLE1 TLE3 TLK2 TLR3 TM2D1 TM7SF2 TM9SF2 TMA7 TMBIM4 TMC5 TMCO5A TMED10 TMEM108 TMEM126A TMEM140 TMEM202 TMEM205 TMEM42 TMEM59 TMEM70 TMEM87A TMEM98 TMF1 TMTC1 TMTC4 TMX4 TNFAIP6 TNFRSF17 TNFRSF8 TNFSF13B TNFSF4 TNIP3 TNP1 TNP2 TNS2 TOE1 TOM1L2 TP53I13 TP53RK TP53TG3 TPGS2 TPK1 TPP2 TPPP3 TPR TPRKB TPST1 TRAF3 TRAF6 TRAM1L1 TRAPPC10 TRAPPC11 TRAPPC2 TRAPPC2L TRAPPC4 TRAPPC8 TRIM13 TRIM15 TRIM24 TRIM36 TRIM51 TRIM6 TRIM68 TRIM69 TRIP11 TRIP12 TRIP4 TRO TRUB1 TSBP1 TSG101 TSGA10 TSHZ2 TSN TSPAN15 TSPAN5 TSPAN6 TSPY2 TSPYL2 TSPYL4 TSSK2 TSSK3 TTC12 TTC29 TTC32 TTC39A TTC4 TTC6 TTI2 TTLL13 TTLL2 TUBA3D TUBAL3 TUBE1 TUBGCP4 TUT4 TXNDC15 TXNDC2 TXNL1 TXNL4A UBA2 UBA5 UBAC1 UBC UBE2B UBE2D3 UBE2J1 UBE2N UBE2R2 UBE3A UBIAD1 UBL3 UBQLN3 UBR1 UBR7 UBXN1 UBXN10 UBXN6 UBXN8 UCHL3 UFD1 UFSP2 UGGT2 UIMC1 ULBP1 UNC13C UNC45B UPF3A UQCC2 UQCR10 UQCRFS1 UROD USP1 USP25 USP29 USP30 USP32 USP47 USP8 USPL1 VAMP4 VAT1 VCF1 VCX2 VCX3A VCX3B VCY VDAC2 VENTX VGLL3 VPS35 VPS37C VPS4B VPS53 VRK1 VTI1B WAS WASF1 WASHC3 WBP4 WDR1 WDR26 WDR41 WDR47 WDR53 WDR54 WDR73 WDR87 WFDC1 WFDC6 WFS1 WIPI2 WNT6 XAGE3 XIAP XIRP2 XPO7 XTBD1 XYLT2 YBX1 YBX2 YPEL1 YPEL5 YWHAG YY1AP1 ZBBX ZBTB24 ZBTB26 ZBTB35 ZBTB43 ZBTB5 ZC2HC1C ZC3H11A ZCCHC14 ZCCHC17 ZCCHC2 ZCRB1 ZCWPW1 ZDHHC11 ZDHHC13 ZDHHC14 ZDHHC20 ZFAND3 ZFAND4 ZFAND5 ZFP2 ZFP28 ZFP3 ZFP64 ZFYVE21 ZKSCAN5 ZKSCAN7 ZMYM2 ZMYM5 ZMYND10 ZMYND11 ZMYND12 ZNF106 ZNF121 ZNF177 ZNF18 ZNF184 ZNF200 ZNF211 ZNF226 ZNF23 ZNF236 ZNF239 ZNF264 ZNF268 ZNF304 ZNF318 ZNF319 ZNF350 ZNF385D ZNF415 ZNF416 ZNF436 ZNF438 ZNF44 ZNF485 ZNF501 ZNF507 ZNF516 ZNF536 ZNF544 ZNF555 ZNF596 ZNF624 ZNF646 ZNF671 ZNF688 ZNF7 ZNF746 ZNF821 ZNF839 ZNF93 ZNHIT3 ZNHIT6 ZP1 ZPBP ZPBP2 ZWILCH
